Paper: PMC12452496
Source: Rummagene, which extracts columns of genes from supplementary tables. Genes are given as human symbols even where the study used another organism, and not in the table's order.

Column: IJNS-11-00073.nxml-Table_4-Disease_s_1
Genes (14): ABCD4, ACADM, ACADVL, ASL, ASS1, BCKDHA, CPT2, ETFA, FAH, GALT, IVD, PAH, PCCA, SLC22A5
